Paper: PMC8616249
Source: Rummagene, which extracts columns of genes from supplementary tables. Genes are given as human symbols even where the study used another organism, and not in the table's order.

Column: cancers-13-05620.nxml--TCGA
Caption: marker genes (HAVCR2, CTLA4, LAG3, PDCD1 and BTLA) showed strong correlations with GSDMD expression (**Table 4**)  Correlation between GSDMD expression and markers of immune cellsCorCD8ACD8BCD3DCD3ECD86CD79ACSF1RCCL2CD68NOS2CD163IRF5PTGS2CEACAM8MS4A4AITGAMCCR7KIR2DL1KIR2DL3KIR2DL4PDCD1CTLA4LAG3HAVCR2BTLA
Genes (25): CEACAM8 CSF1R KIR2DL4 LAG3 CD79A CD3D PDCD1 CCL2 HAVCR2 NOS2 KIR2DL3 CD86 PTGS2 CD8B BTLA CD68 CD3E CCR7 IRF5 CTLA4 CD8A KIR2DL1 CD163 ITGAM MS4A4A
